Gene lists read by software from the paper's tables and supplementary files (Rummagene). Names were converted to human gene symbols, whatever the organism studied; row order is not kept.

Genes (19): DLAT, SLC31A1, MTF1, LIPT2, PDHA1, CDKN2A, GCSH, PDHB, LIPT1, DLD, ATP7A, FDX1, NLRP3, GLS, LIAS, DBT, NFE2L2, ATP7B, DLST
Column: Table2.XLSX-Table_S1-Summary_of_19_cuproptosis_related_genes; Table1.xlsx-Table_S1-Summary_of_19_cuproptosis_related_genes
Caption: Click here for additional data file

Genes (140): TNF, TNFAIP3, FADD, CYLD, STING1, PELI1, AIFM1, BACH2, SIRT1, STUB1, TIMM50, CXCL5, HSP90AA1, KLF9, RIPK3, UVRAG, HTRA2, TRAF5, TP53I3, SPATA2, ADAR, TNFRSF1B, MEFV, TRIM11, PRKAA1, EZH2, SLC39A7, MYCN, ALK, BIRC3, CD274, ZBP1, CFLAR, TNIP3, TXN, IDH2, OTULIN, PRKAA2, PDCD6IP, PRKN, FMR1, MAPK14, NFE2L2, MAPK8, FNDC5, FNDC4, IKBKB, PTGES3, FAS, BCL2L11, TRPM7, METTL3, NAT2, IDH1, GSDMD, SQSTM1, NFKBIA, TNFRSF1A, SERTAD1, ATRX, SIRT2, RB1, ANGPT2, FLOT2, FASLG, LEF1, BRD4, IPMK, CHMP4B, TLR3, CDKN2A, XIAP, AXL, NFKB1, TNFRSF21, TLR4, TP53, AIM2, CD40, HDAC9, MLKL, FASN, MAP3K7, RNF31, BRAF, KLHDC10, FKBP1A, UCHL1, TNFSF10, PANX1, SFTPA1, GSK3B, HMGB1, MPG, FLOT1, PPP1R3G, MERTK, PITPNA, SLC25A37, RIGI, RALBP1, SIRT3, PLK1, DNM1L, HSPA5, EGFR, GATA3, GNLY, DNMT1, IL37, NGFR, ID1, RIPK1, PARP1, TNIP1, DAPK1, APP, CDK9, TSC1, CASP6, ITPK1, BCL2, CASP8, BIRC2, MYC, PGLYRP1, GJB1, BNIP3, STAT3, FLT3, USP22, HSPA4, TRAF2, AURKC, HAT1, TYRO3, DIABLO, TERT, TARDBP, SIRT6
Column: Table2.XLSX-Table_S2-Summary_of_140_necroptosis_related_genes; Table1.xlsx-Table_S2-Summary_of_140_necroptosis_related_genes
Caption: Click here for additional data file

Genes (6): CDKN2A, NLRP3, GLS, NFE2L2, ATP7A, MTF1
Column: Table2.XLSX-Table_S3-Identification_of_cuproptosis_related_necroptosis_genes; Table1.xlsx-Table_S3-Identification_of_cuproptosis_related_necroptosis_genes
Caption: Click here for additional data file

Genes (29): DNM1L, TLR4, CASP6, TNFRSF1B, XIAP, PELI1, PDCD6IP, ATRX, IPMK, TRAF5, CDKN2A, APP, GSK3B, CFLAR, BRAF, UVRAG, AXL, PRKAA1, NFE2L2, STING1, CHMP4B, CASP8, USP22, DNMT1, CYLD, NFKB1, FASLG, AIM2, SIRT1
Column: Table2.XLSX-Table_S3-Unnamed_1; Table2.XLSX-Table_S4-Summary_of_29_cuproptosis_related_necroptosis_genes; Table2.XLSX-Table_S7-Univariate_Cox_regression_analysis_of_29_cuproptosis_in_HCC_patients; Table1.xlsx-Table_S3-Unnamed_1; Table1.xlsx-Table_S4-Summary_of_29_cuproptosis_related_necroptosis_genes; and 1 more
Caption: Click here for additional data file

Genes (15): USP22, CHMP4B, CASP6, BRAF, TRAF5, PDCD6IP, DNM1L, PELI1, CASP8, XIAP, CDKN2A, IPMK, GSK3B, PRKAA1, DNMT1
Column: Table2.XLSX-Table_S8-Multivariate_Cox_regression_analysis_of_15_cuproptosis_related_necroptosis_genes_associated_with_overall_survival_in_HCC_patients; Table1.xlsx-Table_S8-Multivariate_Cox_regression_analysis_of_15_cuproptosis_related_necroptosis_genes_associated_with_overall_survival_in_HCC_patients
Caption: Click here for additional data file

Genes (29): TNFRSF14, CD276, HAVCR2, PVR, TNFRSF9, BTNL9, BTN2A1, CD70, BTN2A2, CD40, CD96, TNFRSF4, ADORA2A, CD226, TNFSF9, CD47, KIR3DL2, CD209, TNFRSF18, TDO2, TNFSF4, LGALS9, VTCN1, TNFSF18, CD86, CD40LG, SIRPA, CD80, BTLA
Column: Table2.XLSX-Table_S20-Correlations_between_the_expression_of_ICGs_and_risk_score; Table1.xlsx-Table_S20-Correlations_between_the_expression_of_ICGs_and_risk_score
Caption: Click here for additional data file

Genes (11): CD44, CD24, HIF1A, VEGFA, XRCC1, STAT3, MCL1, TGFB1, KRT19, NANOG, ERCC1
Column: Table2.XLSX-Table_S21-Correlations_between_the_expression_of_chemotherapy_resistance_related_genes_and_risk_score; Table1.xlsx-Table_S21-Correlations_between_the_expression_of_chemotherapy_resistance_related_genes_and_risk_score
Caption: Click here for additional data file

Paper: PMC10242026
